Paper: PMC10511426
Source: Rummagene, which extracts columns of genes from supplementary tables. Genes are given as human symbols even where the study used another organism, and not in the table's order.

Column: 41598_2023_Article_42684.nxml--Primer_name
Caption: an internal reference control. PCR primer sequences for target genes are shown in Table **2**  Primer pairsMXRA5ReverseIL-1βIL-6PLK1PLK4CDK1NEK2CENPACDC20NUF2HPRT
Genes (10): CDC20, CDK1, CENPA, HPRT1, IL6, MXRA5, NEK2, NUF2, PLK1, PLK4
